Paper: PMC13594761
Gene lists read by software from the paper's tables and supplementary files (Rummagene). Names were converted to human gene symbols, whatever the organism studied; row order is not kept.

Column: mmc2.xlsx-Sheet1-CD3E
Genes (62): ACSL5, AIM2, ALOX5, ANXA6, APOBEC3G, ARHGDIB, ATP2A3, BCL2A1, BTK, CCR4, CCR7, CD14, CD27, CD28, CD300A, CD4, CD5, CD74, CD84, CD8A, CD8B, CSF1, CTSO, CTSS, CTSW, CXCL12, CXCR3, CXCR4, CYBB, CYP1B1, FASLG, FGR, FOXP3, GZMB, HAVCR2, ICAM1, IFNG, IL10RA, IRF1, ITGAM, LAPTM5, LCK, LGALS9, LTF, MILR1, MMP13, PDK4, PIK3CG, PIM2, PLA2G7, PRF1, PRKCB, PTPN22, PTPRC, SERPINA1, SLC40A1, STAT1, SYNPO2, TNFRSF1B, TRIM22, TYROBP, ZBP1
